Paper: PMC8507231
Source: Rummagene, which extracts columns of genes from supplementary tables. Genes are given as human symbols even where the study used another organism, and not in the table's order.

Column: 12929_2021_Article_766.nxml--Component
Caption: energy status, and abnormal AMPK activation has been reported in AD brains [46, 80, 16**2**]  Adenosine homeostasis-related proteins as drug targets in neurodegenerative diseasesENT1CD73AMPKADAADK
Genes (6): ENTPD1, ADA, ADK, SLC29A1, NT5E, SLC29A2
